Gene lists read by software from the paper's tables and supplementary files (Rummagene). Names were converted to human gene symbols, whatever the organism studied; row order is not kept.

Genes (343): CBX5 IL7R ZBTB43 RUNX1T1 RABGAP1L MS4A13 P2RX2 MYO18A ATXN7L1 ZNF233 TAOK1 ZNF773 VSIG1 TLCD3A CCNA2 PNRC1 GPATCH2 XPO7 ZNF528 ATP6AP1 ROCK2 B3GALNT1 PLAG1 CCER1 ACTR3 SUPT16H SIGLEC6 CGAS SCAF4 NBEAL1 MYT1L SLC8A1 FAM114A1 GRIN2B CLSTN2 KIF23 COBLL1 DCTN5 TOPBP1 KMT2A PLEKHG1 VAV3 STK10 ART4 P2RY1 HEATR6 BCL2 GPR173 S100A1 HERC4 RAD51D ZNF562 EPM2A UCHL1 EPB41L4B UBE2R2 FLRT2 TRPS1 TRIM33 LYST ZNF800 FBXO11 ARID1B NAALADL2 GULP1 GNAI3 CEP76 SRSF10 ATAD2 TOR1B PLD1 BOD1L1 DNAJC8 GRAMD1B FOXG1 PGBD5 ARHGAP42 CEP43 RFC2 PPARGC1B PSD4 ANKRD39 CACNG8 DIP2A FGF12 UBE2H BAG2 CLIC4 NUCKS1 PHF20 MIDEAS TSPAN3 SETX TRIO PRDM15 ACAP2 PCYOX1L C2orf69 ZNF503 SNW1 COL24A1 PDZD7 DNMT3A SOX6 KIF21B FAM199X BCAS4 PHF8 ZNF609 KY DNAJC27 CHRM2 BSN MVB12B RASSF2 RPS6KA5 TAB2 PPP1R3F SGMS2 PHF3 AKR1D1 CNTD1 RBM23 CDK6 NABP1 DEFB134 FLT4 IRF2 HBEGF HS6ST2 EXPH5 ZBTB22 SLC23A2 ABL2 SPRY3 NCAM1 DNAJB12 PLAGL2 ERICH1 C6orf62 KRT4 KALRN ABCB5 MAP3K4 DNAH2 RAB11FIP4 MBD5 MINK1 MYO1G ETNK2 COL19A1 KCNA1 DERA PALD1 PHF21A PKHD1 SHROOM4 CDK8 BRWD3 HEATR9 TFAP2A RYR2 CEP15 APH1A ZFYVE26 UBE2O SKIL ACVR2A NR3C2 CD300E FARSA NCR3LG1 KARS1 SIMC1 RET ESCO2 ZNF345 CNNM2 TCF7L2 CADPS MGAT5 SEC31B BIVM UNC13B MOV10L1 SMURF2 DNAJC24 IMPDH1 ZNF431 ATR OAS1 ERCC3 CGGBP1 TNKS CALHM1 HARS2 ECI1 CHURC1-FNTB WHRN BAG1 CHD9 NKX2-3 ZNF616 AP3S1 RFX6 EFCAB13 MGAT4C SRPK2 CTBP2 TOMM20 APC CCSER1 AFTPH BFAR SNX19 NEUROD6 SIX4 COL11A1 RC3H1 FAM117B LRRC7 DHX30 ARL3 RSPO3 SGMS1 DDX3Y KRT10 NAB1 ERC2 IGDCC3 PLXNC1 CPA6 EEF1AKMT4 XPC TRIM56 MARS1 TET1 ERMP1 INTS7 RWDD1 NTRK3 CACNB2 CDH20 IFFO1 PDCD5 SAMD4A CDKL5 MCM2 SAMHD1 PTX3 SARM1 DYRK1A SS18 SLC5A7 NAE1 CCDC150 ELMO2 POR XPO1 PCNX2 SNX31 FBXO4 MIER1 FLNA MIB2 ATP1B1 FKBP9 ZFAT SPATA20 KCNJ6 CRIM1 PRMT1 ZNF569 FAN1 ISL1 ATP5F1E SAFB POU2F1 MAPKBP1 ELL2 RAB3B PRX NUTM2D ACSS2 CAPN2 XK GUCY1A2 PRKN NSD2 COG1 KIAA0319 IL12RB2 KCNMB4 SLC30A7 SLC16A6 MBD1 TMEM87A CISD2 PTGER4 VPS51 ELOVL7 BMP7 SMAD2 PFN2 PPP2R2D PSMC5 ERI2 ITGA8 PARP3 MAPK10 PDCL MROH9 SLC9A5 ELOVL4 FRMD4B SAT1 UNC13C DMXL1 ZNF682 DNAH1 MUC3A WDR20 KDM7A BRD10 FBXO28 DSG3 IL4I1 OSBPL7 KSR1 NDUFV1 LRP5 JARID2 PCF11 DTNB C4orf54 SLC4A3 PPM1E LRRC55 PRPF40A ANK3 QKI DDX3X STAP2
Column: media-9.xlsx-GENE_all-Unnamed_53
Caption: the total 64 miRNAs identified, 50 had targets commonly predicted by all three software (**Supplementary Table 7**)

Genes (84): VTI1B CDK11A PNRC1 DNAJC27 SIMC1 BSN PTGER4 LAMB1 PDCL ST6GALNAC5 ENTPD1 CLIC4 LTA4H NAA16 GFOD2 ECI1 PLAGL2 AFTPH SYT6 LRRC7 FOXF2 CDK11B UBE2R2 ACVR2A PPM1E NR3C2 MIER1 TLX1 UGT3A1 CYB5D2 VXN ZNF609 PKHD1 TRPS1 POGK USP6NL DUSP6 FBN1 ARHGEF3 MTMR4 SDR16C5 LCK ERC2 MDFIC CDK8 SH3BP5 MBNL2 ATP2B1 PCMTD1 ITPRIP CAPN2 UBE2H BBS7 CRTAP WAC SPRY3 PANX2 CTNNA1 AP3S1 DNAAF4 MAPK7 TCF7L2 WNT16 SGMS2 SCAF4 PPP2R3A PRP4K CDIP1 SHCBP1 XPO7 SOX6 RHPN2 EFCAB13 CCDC85A SAMD4A TRPM3 ANKRD54 HDAC9 TCF12 SMAGP DNAJC8 MRPL32 PXMP4 ABCB10
Column: media-9.xlsx-GENE_all-Unnamed_54
Caption: the total 64 miRNAs identified, 50 had targets commonly predicted by all three software (**Supplementary Table 7**)

Genes (229): GPR63 EMP2 POLR1B SEC14L6 TRMT10A MARVELD3 PCYOX1 ENTPD1 TBC1D8B KIF3C DCP2 CCDC30 RCAN3 CHCHD5 ERI1 DENND10 LACTB TNFAIP2 SEC22C NICN1 SPATS1 PXMP4 TTLL9 FNDC3B GNAL TFDP2 MAP3K13 WDR13 ARFGEF3 UBE2N SDC3 ZNF207 GINS4 FCMR GCFC2 LRRN4CL OSBPL2 MSH3 OAS3 CBFA2T2 MYO18B FBXO3 RACK1 UBXN2A ARIH1 GNL3L DBT ZNF445 DCT POLR1A NUP107 CAPN10 SPIB RPL27A OR4K2 HCAR1 SETD5 TIAL1 PDRG1 TASL GRPEL2 ONECUT3 ZNF687 SRD5A3 FAM78B ZNF773 AGO3 RLBP1 MAP6D1 RPAP2 AQR BSND AK9 SNX22 KSR2 MAPK13 KRT222 COA1 TP53 CLEC19A GCNT1 SLC19A1 OPA3 RWDD1 KPNA6 BCL7C TEDDM1 SSBP2 UBXN7 OR5D3 CLINT1 TUBGCP4 FOXI1 GPC6 HYCC2 DBP PPP2R2A PCCB CUL4A ZC3H15 TMEM161B CISD2 FFAR4 CCDC40 VMP1 PEAK1 TMEM168 ODF4 EIF3F ECE1 APOL3 CPEB4 CHRNA7 ZNF525 CASP10 MARS1 PIK3R2 GARNL3 RRP15 ZNF548 AKT3 PEX26 ADAT1 PPIL6 ZNF562 SLC35A3 MPDU1 NSUN7 UBXN10 PRSS16 TEX14 CLCN2 CD8A DAPK2 LTAP1 ATM LDB3 BPNT1 AUTS2 DIDO1 AKNA ZNF727 TMBIM4 HNRNPUL2 PPP4R1 P2RX7 CYB5R4 SLC35A2 RMND1 CAPZA2 FOXJ2 SMYD4 CACNA1G SPATA13 RTTN GPSM2 TRIM22 SNX2 TNFRSF11B CCND2 FAM227B PLIN5 ZFYVE16 VWA1 DDX3X LYST EPHA3 CCDC90B RCHY1 MINAR2 LSM8 SLFN13 MYO5C MTPAP PGBD5 TMT1A EPS15L1 CERS6 CUX1 CHRFAM7A DNAJC18 GOLGA1 KIAA0753 STOX2 TSPAN14 OR4Q3 NFYA ROBO1 NMNAT3 RPP14 CHRM5 GARIN1A ZNF491 PNPT1 NTRK3 TBX6 RNPC3 CACNG8 NABP2 RRP7A SKIL TSPAN12 ZNF880 MAP3K4 COG2 PKD1L2 PLIN3 MRPS25 GPR157 PCGF5 GUCY1A2 MON1B ABI2 CAMK4 NCBP3 MED17 OR9Q2 CTNNA1 MPDZ IL6R PRKAA2 FAM9B DCTN5 KCNV1 NFAT5 SLC8A3 ZBED8L KPNA5 KLF3
Column: media-9.xlsx-GENE_all-Ov_miRNA_EV_29
Caption: the total 64 miRNAs identified, 50 had targets commonly predicted by all three software (**Supplementary Table 7**)

Genes (771): XPO4 UBN2 AP1G1 DNM3 EMILIN2 CTDSPL2 ATP2B2 ENTPD3 SLC5A12 AHCYL2 NCKAP1L TARS3 BHLHE41 C16orf54 TRIM37 MAP9 ST8SIA5 NOVA1 LIMCH1 MIPOL1 KIAA1671 EAF1 POC1A DOCK8 GNRHR LHX9 CCDC14 PIP4K2B PLEKHG7 NCK2 DGKB MYEF2 SHE ELMOD1 MAP3K2 RYR3 PCLO FBXL13 GPR179 ASB4 SSBP2 ACAD11 CLK3 TSG101 XKR5 CNTN3 LONRF1 ZNF583 MON1B MAPK8IP2 RNF213 GJA3 ABCD2 NTRK3 NAE1 NOP58 TRMT10A CD8A ZNF621 POM121L2 ZFX PGGT1B KLHL2 SLC30A4 CYB5R4 BPY2C SLITRK5 PHAX KLF3 SH3PXD2A RAP2C CUL4A JMY TSGA10 DPH6 VCPIP1 ZNF41 RAD51B SRD5A3 SP1 CAST SAMD12 CNOT9 ZNF593OS INO80 TMPRSS7 C14orf39 TRAPPC8 TOMM40L CHIC1 XPO5 PRMT5 DGKI ZNF678 RPRD2 TAFA1 TBC1D15 ZNF705G APOBEC4 SAE1 GLI3 MPP3 BBOF1 NEU3 CHD9 ZNF318 TMEM170B VWA5B1 FNBP1L ITGB3BP C6orf136 SERTAD2 POU2F3 BTG1 SURF4 PTGFRN KCNJ5 OLIG3 NIPAL4 CHST3 IL6ST LOX NECTIN3 VPS35L COG6 AZIN1 ZNF827 PLPP3 KCND2 TRHDE ADH5 PRR3 METTL21A XPO1 PABIR2 PMS1 RIMS2 VKORC1L1 KPRP ODAD4 HABP2 PITPNA CACNA2D1 SPINK8 LRRC23 ENTPD1 TOMM20 CCDC85A SPNS2 HSPA4L RASAL2 LRPPRC CLINT1 CEP78 THSD7B MGAT4C SPINK1 SH3BP4 EIF5 SMAD2 BLMH CFAP44 ZDHHC9 NUTM1 FGF14 MLPH ATXN1L ANO5 PRKAR2A ZKSCAN7 KRTAP24-1 ANKH STXBP5L SLC39A11 STXBP5 ARPP19 ATXN7 GPC6 HELB NSF GAREM2 MOG IST1 AP3B1 LSM1 HMGA2 KDM7A PLA2G4A CTNND1 DIPK2A KAT6A NCBP3 GCNT4 SLC22A10 STX2 KCNN3 CLEC1A AQR ZNF585A DCTN5 XIRP2 PPM1E CD40 TOP2A GUCY1A2 CFAP58 GCC2 PTBP3 NRDE2 CHST9 ZSCAN12 CSNK1A1 ACSS3 GJC1 CFLAR THAP6 MPP2 RETREG3 EFCAB10 TMEM121B CHRNA7 ZNF417 SOX6 CDK14 DIS3 KLF12 AFG1L RTCA SLC12A6 ALCAM VPS26A OGN ABI2 ALG14 MIMS2 ATG13 DDHD1 COPS8 WNT16 SNX3 FASTK LNPK MLIP ALDH2 ERAP2 CNTD1 PARD3B VPS37C ATE1 CALCB ZNF705D AGL NUTM2D GCFC2 DNMT1 GSTO2 CPLX1 ABCA5 TBX18 ROBO2 PABPC4 SRGAP1 TRIM38 PDE10A WDR72 PHF3 NPIPA9 ZNF501 ACER3 SIAE GABRB3 KRT80 PTPRJ HIC2 HSPA12A GNAI3 KCNJ15 NUP50 MAP4K5 NIPA1 CDH16 SLC35A2 MBL2 DTWD1 KCTD2 INSIG2 LRRK2 ATP6V1G2 SLC7A14 FAM241A EYS ZNF599 RNF115 RRM2B SCN1A CCNT1 ZSCAN23 PCNP ZFYVE28 AGO3 TCP10L WDR33 MARCHF7 KRT222 SSPN TMEM183A FAM171B RAB11FIP1 SLF2 GRPEL2 CD59 ZNF880 PPP1R12B RBMS2 PTMA IRF8 UROC1 DCTD KIAA0319 ATRX KRTCAP3 GINS1 IL2RA NUDCD1 GRIN2B TEK FILIP1 CACNA1B KIF1B TMX4 GRIN2A ZNF773 ZNF81 PPM1A SKAP2 MRTFB CHRM3 SPA17 CPLANE1 KCNE1 MED15 KCNJ14 HEG1 C15orf40 SCRN1 WDR41 FZD4 POLR1B MYL1 TAOK1 GABBR1 HMCN1 ZNF660 DIP2B ST6GALNAC3 C5AR1 CCDC47 MAP2 TRIM59 TSPAN14 LAP3 RALGDS HSD17B12 CDH1 ARHGAP42 SPMIP7 MDM2 PAWR GSKIP NRBP2 PLEKHG3 AMOT RALGAPB BBS1 UXS1 CFAP144 LPP USP8 DENND4A TBCK IL1RAPL1 CHM C1orf115 LYST NANOG ZNF497 C1orf87 RBBP4 TTN GPAM KCNA2 RPGRIP1L DSC2 NLK PAIP2B CDC25B TTBK2 CNR2 STAMBP SLC2A12 ZNF568 PHACTR4 TANGO6 WIPF2 NPIPA7 AKTIP OPHN1 PRDM7 FHL1 PLP1 HLA-DMA NOL4L FLRT2 HOXD8 TOP2B PAEP SCEL TRPC7 SORCS1 APC BPY2 CAVIN4 SLC35E3 PHF20L1 GATB TACR1 FASTKD3 FMN1 CADM2 IKZF2 MTAP DUSP14 SKIL AGR2 ARFGEF1 KLHL31 ADD2 THOC7 PCNX1 SENP5 PPAT TP53BP1 EVX2 SPX SMAD4 ARNT GLCCI1 PCDH9 SHOC2 BPY2B PTGFR SLC2A10 PABIR1 POU2F1 BTF3L4 PDCD4 SEMA3A BCLAF1 THEM4 MTR SUGT1 ZNF302 SEL1L TTC23L REL WWC3 MRPL35 CADM3 ZNF705A PPIP5K2 USP24 REST MGAT4A HHIP CDC73 ZBTB18 STMN1 LRRC28 TOX4 STX16 PTPN22 DNTTIP2 RTTN STARD6 TBKBP1 ABCA13 TBC1D12 CPEB2 HIPK2 TENT4B DSTYK ATP1B4 PRORP ZNF460 GOLGB1 PICALM TMEM161B KLC2 KAZN ARHGAP25 C1QTNF9 MTARC2 KDM6A MYO5A PODN ZBTB4 NRN1 ARSD EIF2B5 MEF2A DENND2C NEXMIF ATAD2B NR3C1 SULT1B1 LUZP4 NPIPB5 TLCD4-RWDD3 ONECUT2 COG2 SACM1L NDUFS1 ANKRD28 PRPH2 RIMS1 SEPTIN7 PDK1 PLPPR1 UBE2N CNNM2 PHF20 FNDC3A NFAT5 TEDDM1 PCCB KCNJ2 STXBP1 GTF2I CMTM3 RAD51D GPN1 UBE2F LRRC59 TPD52 PDCD10 SDAD1 ATOSA ACSM3 CNOT4 TAPT1 GPRIN3 SYT15B GOLM2 CLTC MACC1 PPARGC1B LONRF2 ESRP1 DMTF1 FBXO42 ARHGEF3 FAM234B TRPS1 COL12A1 TNRC6A RBM8A NTAQ1 WASHC4 RGSL1 LANCL3 ACRBP IQUB APPL2 PPP2R3A PDRG1 NAALADL2 CNKSR3 HEPH ATP8A1 SUZ12 CAMK4 PRDM1 STX17 MED12L UGT1A1 TRIM2 OGFRL1 NFYC LOC102723475 NPM1 PDE11A SHPRH STPG2 TLR4 ERICH3 TRIM44 BLM FAM174B ARFIP1 ATM PEAK1 PAFAH1B1 MZT1 CMPK1 HNRNPUL2 RPS27L ZSCAN32 RPAP2 ZNF93 PPP1R3D ZNF556 ALG11 ST8SIA3 TNFAIP8 TATDN3 NECAB1 PHF6 SENP8 TPM4 ZNF609 CDH8 SLC26A3 YTHDF3 LMOD2 SLC28A3 ZNF689 SYT14 FBXO11 RSRC2 ARHGAP5 CD84 BEX4 SMLR1 TSPAN18 ATP10D GNPDA2 AFF2 TMED3 MECOM RWDD1 SNRPD1 AP4E1 HNRNPC BMPER SLC35A3 SREK1IP1 PPP4R1 RP1 SAMD9 FABP7 HIC1 FGD4 SLC16A7 TMEM263 NAPB GPR85 ATP9B SPIB PRELID2 WNK3 ZEB2 SEC63 TCF7 FPGT USP1 FAM91A1 C4orf54 MTRR GBE1 SDR42E1 CIP2A LILRA6 CHRFAM7A MMP16 ST13 TECRL PLPBP POPDC1 TDRD3 HIPK1 ERCC6 NPR3 GM2A PRDM6 SPRY1 ACTR8 ARHGAP18 PSME4 TFDP2 DCT GARNL3 NECAP1 RAB22A BPNT1 EPHA7 PTPRB GMFB IBTK SPAG9 MATN2 TRIM8 GABRA3 MAGI2 VGLL3 NT5DC1 SERGEF RAB30 ETV6 CD2AP SMU1 SYNJ1 TMEM128 POTED IREB2 ZKSCAN2 RAB3B NFIB HACD4 PVR ZC3H12B DISP2 ILK NHLRC2 GUF1 MSI2 C1orf56 ZNF835 PPIG FAM13B COL24A1 SCUBE3 ATP6V1A PARP8 TLCD2 C4orf33 CHD6 KATNAL2 WDR11 ADGRB3 FOXO1 ERC1 INO80D TSPAN5 PLD1 IDS SPATA6L ASRGL1 SLC6A14 CDX1 NFATC2 NIPAL1 TTL CACNB2 IRF2BP2 MKNK1 BDH2 OTOR CXCL10 ATP10A ERLEC1 PCDH15 ATG2B NHSL3 MGA TMEM260 MATCAP2 RNPC3 GPRASP3 STOX2 GHR PSPC1
Column: media-9.xlsx-GENE_all-Unnamed_56
Caption: the total 64 miRNAs identified, 50 had targets commonly predicted by all three software (**Supplementary Table 7**)

Genes (159): PTPRJ NRN1 YTHDF3 NAPB XKR5 WNT2 HOXB2 GJC1 SLC2A10 IFT56 ZNF880 AKTIP CCDC85A SMAD4 STK17A PHF6 TNFRSF8 CADM2 OLIG3 MPP2 SENP5 DUSP14 LCMT1 SSBP2 MED12L HOXD8 SHE VGLL3 KCNE1 PAFAH1B1 VKORC1L1 TCEAL7 CPLX1 RAP2C TLCD2 NEXMIF ZNF586 STXBP1 MAPK8IP2 SH3PXD2A BCLAF1 BMPER RRP36 TPD52 STX16 B3GAT3 UROC1 NHERF4 CEP63 GLCCI1 PKD1L2 OGFRL1 SPICE1 PLA2G4E CAMK2G SLC30A4 ADH5 FBXL13 STX2 TRIM8 AZIN1 GABRA3 TMEM263 GRPEL2 IDE SNTG1 ABCA13 KCNN3 KPRP PRELID2 DCT MCM4 XIRP2 GABBR1 ZNF497 GUF1 PTGER3 KAT6A NCK2 PDCD4 GABRB3 OPCML SH3BP4 ITGB3BP JMY EPHA7 SPIB DUS1L KCTD2 TOM1L1 GLI3 PABIR1 NECTIN3 EPHA5 CXCL10 EIF5 FZD4 PLEKHG7 TP53BP1 AK7 FUT6 GRIK1 ZNF417 USP31 HGD KATNAL2 SCRN1 ZKSCAN7 C4orf33 SP1 LSM1 VPS13C DDHD1 GPATCH2L SP140L ARHGEF3 ARHGAP42 CACNA1B CSF1R KCND2 SLC46A1 ABCB11 UBE2F SLC22A2 IMPA2 USP49 NTAQ1 ZNF704 ENTPD1 SLC22A10 PLP1 DIPK2A RTKN2 PTP4A1 MPP3 THSD7B ELMOD1 TRPC5 LIAS LSM8 PIP4K2B CALML4 PTBP3 FBXO27 WIPF2 PPM1A ZMPSTE24 COL24A1 DNM3 ZBTB18 CLTC WNT16 SLC7A14 IKZF2 MZT1 SLC26A3 EAF1 ACAD11 CDC25B
Column: media-9.xlsx-GENE_all-Unnamed_57
Caption: the total 64 miRNAs identified, 50 had targets commonly predicted by all three software (**Supplementary Table 7**)

Genes (57): LEP RWDD1 MYH9 ESPL1 CYTH2 HERPUD1 LSM12 ACOX3 ENTPD1 IL4I1 LRRN4CL SYP GSG1L FAT3 RUNX1 MLYCD RTL6 NPIPB5 ACE SMPD3 SEMA4B PER1 PTPN21 KIF3C NPIPB4 CAMK1D COL6A2 LRRC45 DGKZ PSAP CASP10 L3MBTL1 STIMATE CAMK1 TNRC6C NLE1 DNASE1 GATAD2A TTLL11 PHYKPL NFIA DDX11 TUBGCP2 RAB11FIP4 XPA CDCA3 FLNA SP9 PHACTR4 KIF7 ZNF716 EXD3 SCN1A BCLAF1 PCSK6 SNAP91 HYDIN
Column: media-9.xlsx-GENE_all-Ov_miRNA_EV_20
Caption: the total 64 miRNAs identified, 50 had targets commonly predicted by all three software (**Supplementary Table 7**)

Genes (31): TFAP2B ITK CHST14 CACNB1 EVPLL OSER1 CATSPERG SPDYE4 FAM120B MAP3K11 SEPTIN1 FRMPD4 RNF141 EPRS1 TTLL6 C17orf107 GALNT15 CYTH1 SPTBN4 PAXIP1 APC VWA3B VPS53 PLXND1 LEP SOBP PATZ1 FTCDNL1 XPA SNX25 RHBG
Column: media-9.xlsx-GENE_all-Unnamed_59
Caption: the total 64 miRNAs identified, 50 had targets commonly predicted by all three software (**Supplementary Table 7**)

Genes (11): LEP TFAP2B VPS53 HERPUD1 ZNF282 FAM120B C17orf107 SNAP91 BIN3 OSER1 KCP
Column: media-9.xlsx-GENE_all-Unnamed_60
Caption: the total 64 miRNAs identified, 50 had targets commonly predicted by all three software (**Supplementary Table 7**)

Genes (28): DSTYK TPGS2 C11orf65 NF1 MAP3K3 DCDC2 SLC13A3 RNGTT ELAVL3 SEMA3E NLRP4 WDR73 FGF2 ATP6V0A2 ICE2 REL FGF12 ZNF14 ZNF562 RIT1 P4HA2 KLHL28 SGCA PITPNB SLC35A1 PSME4 HNRNPA3 SUGCT
Column: media-9.xlsx-GENE_all-Ov_miRNA_EV_21
Caption: the total 64 miRNAs identified, 50 had targets commonly predicted by all three software (**Supplementary Table 7**)

Genes (547): TADA3 FAM120C P4HA2 TSPAN3 PTCD2 DCAF8L1 ZNF704 ETV3 EYS FNDC3B BNC2 KCNE1 SACK1C DEUP1 GABRB3 TXNL4B TMEM47 TRAPPC3L SLC24A4 PGBD5 NECAB1 PPP2R3A ST6GAL2 XKR4 SLC44A1 STK3 AGO1 SGMS2 ANKRD13A CALCOCO1 ABTB3 ST13 OSBPL6 ABI2 ERBB3 HNRNPA0 ELOVL6 PTEN RASGEF1B TEX13D OR6B2 ARIH1 ZNF562 LGI1 PRSS23 ZIC5 GPR137C ZFP90 ZNF350 ARRDC3 PCSK5 ZNF449 DYNLT5 RAB27B GGCX MAP4K3 IKBKB MARCHF7 METTL15 ZNF597 RPAP2 FREM2 ZNF264 MIB1 KCNA2 SOCS4 EFS CDON ZNF570 HNRNPDL MGAT4C SHOX2 SLC8A3 CLVS2 CHIC1 KDELR2 MPZL2 SLCO4C1 TUBGCP4 ZZZ3 VIL1 RAP1A REEP1 GRIN2B RPL15 PAX6 GALNT7 LRCH2 PMP2 REL ARHGEF9 GRB2 ZNF682 FRRS1L SEPSECS SLC44A5 SPIN1 DCTN2 CRISP3 AGO3 ANKRD44 ARHGAP42 CDKN2B RC3H2 XRCC4 CBL SYT14 ZNF568 NAALADL2 CDH2 DSG2 CACNA1I CHML TMEM33 BACH2 MAF ADGRG2 DOCK9 IMPG1 CLMB FLT1 KCNAB1 VAMP7 ADH1B TECRL BOD1L1 NUFIP2 PPP1R36 PHLDA1 ZNF431 ZNF286A FANCB HHIP ALDH1L2 RAB2A ARHGAP12 LRP8 NEBL MMP7 QTMAN WDR26 PDS5B COL17A1 ETV1 SPAG1 KLF7 ZC3H12A CLDND1 MMP1 PCDH18 ACYP1 RNF103 POLR1F LPGAT1 NAIF1 NEK3 GTPBP2 ADAM23 PPM1D ZNF567 PKD1L2 WT1 PIK3CD LRP6 PABPC5 CAPN6 POLR1G INO80D RC3H1 KMT2E ABHD17B CEP126 MSANTD4 PLA2G12A ATL3 PIKFYVE SDR16C5 NEDD4L NEB TMEM184C CNNM2 TARS1 TEAD1 STXBP4 ZNF773 APBB2 DNAJC10 PITPNB STXBP5L MBD5 ZBTB10 MBLAC2 LOC102724200 CYP7A1 ACVR2B SHISA6 PPP1CC ELMO2 GNRHR SMAD2 USP10 GAPVD1 FLRT2 DPP10 NEO1 OSTN NOP2 SLC28A2 PURA UNC13C CNEP1R1 CHRM2 CUX2 PEAK1 XKR6 EIF2S3B SCARA3 MAML1 LRRC31 SPOPL MAGEE2 SCGB2A2 GNAI3 ZSWIM6 GATM UBE2V2 FSTL5 EDEM1 OBSL1 HMGXB4 SLC12A8 VAPB TASOR2 PPM1M PUS7L SSPN OGFOD1 KCNQ3 PNPLA4 ATAD2 CD99L2 PAPPA PCDHA6 CAV2 ZNF774 HOOK1 ARPC5 ABO DZIP3 TIGIT GUCY1A2 UFM1 LINS1 PLP1 CACNG8 XKR3 HSF1 ITGBL1 NALF1 SLC10A7 GNB4 SLC45A2 CDK6 NEGR1 PTGR2 TMEM209 FLRT3 FUT4 MSS51 KMT2C USP38 KCNJ6 CNTNAP5 PRRG4 EIF4E HGF AKT3 KLHL28 GINS1 LONRF1 GLIPR1 FGF7 ABHD18 RPS20 HDGFL3 ZFP30 ACSL4 RAB3B UGCG GABRA5 HNRNPUL2 INHBA LIPG TES BICC1 GPRASP3 CYTL1 GNAQ USP25 TEX30 LCOR SNW1 ZNF285 MMP16 IL33R TWF1 ARHGAP28 DENR TGFBR3 MS4A6A RANBP10 LYST ZNF268 PSD2 TRIM3 CTSE HMCN1 SLC24A2 BTAF1 DSTN ZNF681 NAA30 PPM1E RAPGEF6 CTCFL USP13 PYCARD ZNF480 FAM9C FGF12 KPNA6 NCOA2 FNDC3A HS2ST1 LPP TMEM170B ACRV1 MCC SIM1 ILDR2 ERO1B PPARGC1B MED12 SHPRH TNFSF10 LRATD1 CRPPA FAM13C MED13L ATP1B2 THNSL1 RGSL1 SNX27 SLCO3A1 AFF3 HOMER1 STARD8 PLAG1 PCDH11Y TFAP2B SLITRK5 FGF2 PHKG1 HIRIP3 A1CF SENP1 TTL STUM FAM149B1 TBX15 PDP1 LMO3 PNMA8B ANKRD17 WDR74 SAE1 CCDC170 SBSN SPOCK3 PPP1R1C AGPS ZNF451 ADD2 USP34 COX6C SEL1L KIF3A RBM3 PDE10A GTF2E2 TSPAN2 FBXL20 SATB2 KLHL13 PTPRB SLC25A43 C6orf62 TPRG1 DAPK1 SLC8A1 P2RY1 BEND2 WWC3 SAMTOR CD59 C10orf90 SEC23IP EPHA4 LNPEP ZFR NF1 INSYN2A SLC35A1 BRWD3 TMEM196 ZFX CPLX4 PBRM1 TNFRSF21 DDX19B PALLD NCKAP1 HMX2 SYPL1 NCAN FSTL1 PEX26 ZNF85 KRAS MIER1 FZD8 DSTYK SPDYE3 SHH SRGAP1 USF3 CAMK2N1 IGDCC4 ALG12 DIP2B LDB3 FBN2 PAPSS2 CSRNP2 FAM228B ZNF43 RGS21 LIFR SFXN3 CHAC2 SNTN ZG16B IL12B KDM5A MOCS2 ESRRG SSBP2 IAPP FBXO11 GLRA2 BAG2 LRP3 LIMCH1 XRCC5 ACAP2 TGFBRAP1 SSU72 SMG1 RAB3IP ROCK2 CYCS CDC20B NTRK3 WDR17 ACAA2 RSPH4A MTUS2 AIMP1 NEMP1 C14orf39 EVX2 KLHL9 OSBPL9 PNPT1 FAM153A KIAA0825 ATP2C1 ARHGEF11 SLC15A2 ABRAXAS2 PTCHD1 TMEM220 RNGTT EIF5 GCNT1 MBD6 TNRC6B ZC3H12B NLGN4Y TAOK1 FNIP1 MRPS23 OPALIN TRPS1 XAF1 ZNF441 UBE2B LOC124900286 COLGALT1 GRB7 ACBD5 BCL11A TNFAIP3 TPP2 PAFAH1B1 SETDB2 NRIP1 TLK1 JKAMP NHSL1 AIDA ZNF510 CAMK4 CNKSR3 GPD2 LHFPL5 PYGO1 PALS1 CORO6 PLCB4 PCDH9 TNKS PPP1R12B TUBB1 WDFY3 LIN7A SSX2IP BTF3 BBX CCDC85C OSBPL8 BPNT2 RPS6KC1 USP8 PCNX4 TMEM65 KPNA1
Column: media-9.xlsx-GENE_all-Unnamed_62
Caption: the total 64 miRNAs identified, 50 had targets commonly predicted by all three software (**Supplementary Table 7**)

Genes (179): ZNF510 NCOA2 SEMA3A PCDHA9 GINS1 RBM3 TXNL4B VAPB ZNF350 SLC35A1 SACK1C DCUN1D5 WNT3 SIM1 KRAS MAN2A2 GLUL NR1D2 ZNF286A KDSR THNSL1 GTPBP2 ZFX PCSK5 PITPNB AGPS PDCD2 SNTG1 CNTNAP5 RAB2A ALG1 GGCX ESR1 PCDHA11 FAM120C HS2ST1 ARRB2 RGS7BP FAM13C SYPL1 CHRNA6 PCDHA2 CREBRF ATRNL1 KCNQ3 LMO3 GPD2 P2RY1 PMP2 PHF3 DTX3L ACVR2B SBSN ZC3H12A SIGLEC6 PCDHA12 PCDHA1 TSPAN2 PCDHAC2 XKR4 PLAG1 MAP3K9 TES SPAG1 ERLIN2 MMP1 EGR3 HOMER1 APBB2 SLC24A2 PCDHA7 SFXN3 HSF1 ANKRD44 PCDHA6 FGF2 SYNCRIP PCDHAC1 ZNF449 FLAD1 NOL4 USP25 PCDHA8 TMEM170B ABCC6 PATL1 REEP1 IGDCC4 RAPGEF6 CRISP3 IRS1 PGAP1 KIAA0408 CAPN6 CENPN PLCB4 BRWD3 LRP6 PNPLA4 PBRM1 CPOX PCDHA4 TADA3 CALCOCO1 SLC44A1 PRSS23 TMIGD1 SCARA3 COL17A1 ARHGEF9 STIM2 TMEM47 PCDHA13 ATP11A SLC45A2 DCLK1 RPL15 WDR26 ZNF589 EMCN POLR1F SENP1 ABO PDE10A CSTF2 CDKN2B SOCS4 PLXNA4 TTC14 DENR CSRNP3 SSX2IP CBL SAMTOR PEAK1 SELENOT NKD1 NHSL1 SDR16C5 PCDHA10 KANSL1L RNGTT CYP7A1 LRP8 METTL21A ATAD2 ZSWIM6 GLI3 OSBPL9 GNAQ CD59 PPM1D SAMD8 MMACHC MTCL3 UBE2V2 THPO SSBP2 ITGBL1 SSUH2 CYP26B1 POLR1G RAB27B SEC23IP PCDHA3 LAMP2 FGF7 PAX6 RSPH4A ROCK2 PCDHA5 BTAF1 OPALIN VPS13C ACSL4 TMEM220 NEDD4L KAT2B LPP
Column: media-9.xlsx-GENE_all-Unnamed_63
Caption: the total 64 miRNAs identified, 50 had targets commonly predicted by all three software (**Supplementary Table 7**)

Genes (299): WBP2 SIX5 NKX2-4 ARVCF OTOP2 FUT1 ZSCAN5B LRRC28 HNF4A FOXK1 PTCH2 URB1 ARHGAP45 SMG9 NDUFV3 SLC25A35 POU5F1B ARPC1B HEMK1 UNK AFMID BRME1 GGACT MAP3K19 GLIS2 ZNF287 ZNF737 ERC1 MYO15B FOSB PRR23A GSTK1 PACSIN2 DNASE1 ATXN1L FBXO22 IRF1 ZNF780B PRX ZBTB20 DDA1 ZNF784 SPRTN KSR2 ESPN CD300LG MGAT4B HHLA1 RNF212 CD22 KRTAP2-1 HLF ODAD3 NHLH1 TSC2 MCM7 SHB RSKR EIF4ENIF1 GSTM4 ST3GAL2 SRRM4 RIC3 USP42 IPO5 CATSPERG FAM131B OR51E2 MPP3 C14orf132 NOTO CFAP206 SLC12A5 ANKRD33B TUBGCP6 CHST3 CHGA AMER1 NUP107 WDR97 GNB1L PIP5K1C SYT13 CLYBL GNG7 PDE6A RAB22A OBSCN ANKS4B EIF2S3B TEF IL11 GLDC CANT1 EMC10 SAFB ACP3 CTDSP2 ZNF566 FRMPD4 ADA2 KLHL33 FNDC3B MTPAP RASSF7 QTMAN BCL2L15 GLRX2 RALY FRMD6 KIAA0513 PFAS TJAP1 CBLB RGSL1 EGFL7 ZDHHC3 DGKH ANO1 PPTC7 NLRP1 PRIMA1 TSLIG3C ANKH CIROZ ZNF609 GDPD3 MAFB TNXB GABRG2 TP53BP2 TNFSF15 USP32 SLC35A3 DLL4 RASAL1 DIDO1 CDC73 SCAMP4 FOXN3 MEIOSIN SDR42E2 NAGPA STK40 PXK FBXO21 CUEDC1 SHPK NEUROD2 TRMT1 CREG2 FKBP5 MACO1 TMOD3 HAUS3 DDX54 TBXAS1 CDC14B CPZ FLII FAM193B UBE2G2 ATCAY P2RX7 GDF7 SP100 KCNH2 P4HTM KCNC4 CACNG7 IKBKB MAPK13 ITGB2 ICOS IRF6 ARHGAP29 LCLAT1 TMEM192 GFRA2 ELAVL1 PRMT2IP NKD1 CBX4 ABHD12 KCTD7 LRP5 GALNT9 ARF5 NOS1 PCSK1N ASPNAT ZFPM1 FAM53B PLA2G2F SEPTIN9 KLHL26 ZNF76 DCPS ERICH1 HES6 MTMR14 SAMD3 TERT RSAD1 ACTN2 USE1 DENND5A SCN8A SRGAP2B METAP1D TTLL10 NACC2 CREM HSF1 LENG8 TCTN1 PEX26 NKD2 CD300C OBP2A ZFYVE26 CCDC85B PHF21A TBC1D2B RIC8A ATP8B3 CES3 RDH11 TBR1 POLR2F RPS6KA2 CENPA ZZEF1 LOC728392 ZDHHC14 IKZF2 GPATCH2L VASP WNK2 ANGPT4 LDB3 SPMIP1 PTPN14 TLN2 EXOC7 TAF3 SPATA33 MTERF4 ING5 GTF3C5 ZBTB37 CCDC85C ACTMAP UBASH3A CASP10 PAGR1 CDAN1 STAC3 TACSTD2 MBTPS1 PDXK VWA1 ZBTB32 MARVELD3 CEBPD ANKS3 NAALAD2 RGS20 DIAPH1 LILRB2 PKNOX2 PLCXD1 TFE3 SEMA5B PGBD2 SFXN2 PPFIA3 VPS33B NSD2 ZNF610 GPR78 NT5DC3 EDC3 TSR3 MKNK1 IL6R SLC5A9 SLCO5A1 KIF13A NADK VPS53 PRELP KLK10 KIF22 SYT16 MOBP TOR4A KCNN4 CNN2
Column: media-9.xlsx-GENE_all-Ov_miRNA_EV_22
Caption: the total 64 miRNAs identified, 50 had targets commonly predicted by all three software (**Supplementary Table 7**)

Genes (93): ANKS4B ATP12A HES6 CARS1 IER5L LRRC37B ATG9B CAMTA2 MAFB GABBR1 LRRC28 GLDC CLEC9A INTS7 HDHD5 ARF5 GFUS WDR11 MASP1 SDHAF1 NKX2-4 MED24 RAB7B C8orf33 MCRS1 NRXN2 VEGFA GTF3C5 GIGYF2 YKT6 TCERG1L CHD3 CIITA ATP2B1 RAB22A VPS33B FBXO22 DNAH3 FARSA TECPR2 SYT3 TCTN1 MEIS1 TOP3A LPO SAFB ICOS CNTROB SERPINH1 TRIT1 ZBTB37 BRME1 TRMT112 ZSCAN5B SPIRE2 MAN2C1 FNDC3B EIF2S3B KCNH2 BOK DAPK1 ERGIC2 GPATCH2L NRN1 MAPK13 MAP3K19 MAP3K4 SP4 FRMPD4 SCYL1 COL22A1 STK25 SIK3 TACSTD2 FAXDC2 NWD1 HMGXB4 RAD51C BCL2L1 PRPSAP1 PEA15 RNF187 ISOC2 DOCK8 RNASEH1 PXK ADA2 CCDC186 ETNK2 PER1 MTMR14 ATRIP FRMD6
Column: media-9.xlsx-GENE_all-Unnamed_65
Caption: the total 64 miRNAs identified, 50 had targets commonly predicted by all three software (**Supplementary Table 7**)

Genes (18): RBPJL NRN1 PRPSAP1 GTF3C5 TRMT112 ZBTB37 EIF4ENIF1 SP1 SPRTN VEGFA BOK SLCO5A1 CLEC9A TACSTD2 GPATCH2L ARF5 PSAPL1 KIAA1958
Column: media-9.xlsx-GENE_all-Unnamed_66
Caption: the total 64 miRNAs identified, 50 had targets commonly predicted by all three software (**Supplementary Table 7**)

Genes (115): DECR1 DROSHA FMN1 KCNG1 RMND5A PDE8A CYP7B1 DCAF5 CISD2 GJB7 TRIM9 TCAIM KIAA0586 ZNF230 LBHD1 NMRK1 UPRT REL RAB21 RALGPS1 PRKG1 TXNDC17 ZNF284 KLLN USP14 EFCAB11 MON2 STOML1 ZNF429 DCTN6 ZNF518B ABCC8 MATCAP2 UQCRB MMP19 NRK MRPL30 RBFA BEND4 KCNH8 NEUROG3 ZBTB33 PADI1 TECPR1 TRPS1 BRWD1 CCDC57 CTXN2 FGF14 POT1 AMMECR1L GRIA4 ATP6V1C1 KRT20 TGFA FAT3 KCND2 VPS26A ZBTB20 MTHFD1 ARHGEF9 ARHGEF12 C11orf98 OR10AD1 CCNT2 ADGB PPCS OPRK1 DR1 SCLT1 ARSB ASXL2 GPD2 CAMK1D SDHC AGPS SLC37A3 CRMP1 CYB5A SHC4 KIF13A TSR1 MS4A6A EML1 PDCD1LG2 B4GALT7 GLG1 KATNAL2 SLC60A2 SLC2A2 GLT1D1 PLAGL2 PDK4 AP1AR DCBLD1 GRIN2A METTL21A ZNF396 FBXO40 ALG13 METRN NABP1 PUS10 EDNRB SLC1A1 MYO1E TSHZ2 NIPSNAP3B LRRC49 ACVR2B KRTAP19-8 LNPK INSL4 UAP1L1 PPP2R2B
Column: media-9.xlsx-GENE_all-Ov_miRNA_EV_23
Caption: the total 64 miRNAs identified, 50 had targets commonly predicted by all three software (**Supplementary Table 7**)

Genes (512): KCTD6 USP13 TRIM64 TOMM20 DCAF4L1 INO80D PDCD6IP CACUL1 HOMER1 OLA1 ATP6V1C1 RAVER2 ARMC8 CHRDL1 ZMAT3 NUS1 C1orf141 ILDR2 LDAH DNASE2 MTAP PPARGC1A RPS11 ATF6 CELF1 PLGLB2 BRWD1 BRD4 ARL14 FGF23 RASA2 TMPRSS11D MAP3K2 TSHZ2 ZNF718 FOXN3 ZNF225 BNC2 OSBPL10 ELOVL5 RBSN ZNF429 DEFB125 CNKSR3 LRRC58 TMEM26 SULF1 PHIP TMEM106B ARFGEF3 EXPH5 DENND4C PM20D1 SFRP1 NIN SDHC BCL11A THBS1 GRK4 RIMKLA TNKS SIAH2 CRIM1 TRIM44 KCNJ1 CHPT1 UBE2D2 KIAA1958 DCBLD1 SEC22B TZMP1 BDKRB2 PAICS MEIS2 ABHD17B STK36 PLEKHA3 HES7 PDK1 VLDLR POTEE PROX2 MXD1 SGTB LANCL3 PAQR9 LAMA4 RUFY3 KRT222 MCPH1 ZNF800 PLCD4 SLC44A1 EFCAB5 PLD6 ARSJ CCDC186 NSA2 PRRC2C ZBTB40 NUP54 PTPN9 ZNF766 P2RY1 PDIK1L PELO SLC38A11 RCHY1 TSEN34 SLC40A1 ZBTB35 SAR1A AAGAB STK38L FAR1 SPMIP4 MAP3K13 TACO1 CD226 DNAJC16 PAX7 CUL4A NCOA1 KICS2 TBC1D31 SLC1A2 KCNH8 PHF8 HMGB3 PDK4 MOB1A SAMD12 B3GAT2 GOLGA1 PGGT1B DHRS7B ENPEP CYP4X1 KIF15 MARCKS CERKL CCNT1 GNAI3 HINFP SLC16A7 PRDM1 ASXL2 PEX13 TNFSF13B VPS26B CTXN2 GEN1 ATE1 PPM1B NEXMIF TTL SH3D19 ZNF480 HYCC2 MYNN DIS3 PRKCA TRIM2 CMIP CCDC150 LGSN IFI44 PRRC1 LILRB2 ZMYM2 UNC13C STK4 PHF10 PTDSS1 ENAH GPC6 BHLHE41 SLC16A10 FAM135A DARS1 ST8SIA1 CATSPERB ZBTB1 SNAPC3 DSE RORB LCOR PLPPR4 LIPG THUMPD3 DNAJA2 CREBRF PKD2 ARIH1 USP9X HHIP ZBTB20 PTK2 GPD2 COL24A1 ARGLU1 REL RMP64 HACD4 MEF2A SHISAL1 PEAK1 CUL5 TLCD4 PROX1 ZNF148 C1GALT1 TTLL7 ZNF891 ANO3 TPK1 UNC5C COL10A1 CAMK1D OTUD4 CREM SRSF7 MAMDC2 ZNF681 LGR4 LPP DACH2 CDHR1 MIPOL1 RPS6KA5 MYO3B RAB21 ISL1 VPS37A DR1 POLR2J2 ZC3H14 INSL4 NCAPG HNRNPUL2 ACVR2B HELLS KLF14 ZNF773 KDM6A TPBG SMAD2 UQCRB GOPC MLLT3 ANTXR2 WDR73 KCTD16 AFTPH NWD2 KCNRG SDR42E1 KCTD7 UTP23 ACSS3 BAG2 MED7 SNX14 EPHA7 KCNT2 CYP7B1 LRRTM4 SYT14 ALG10B CCNDBP1 ZBED4 SAMD5 MAN2B2 NECAB1 TXLNG SLFN12L USP31 LRRC49 CCDC57 CEP78 ADAMTS1 PPP1R21 ITSN1 FLT1 ZDHHC21 KCND2 KLF12 GNAQ CCNG2 RBM18 SMARCAD1 ABI2 GJB7 SLC13A3 RBM6 MOSPD2 PAFAH1B1 DAAM1 GRK5 DTWD1 SLC36A4 CTCF MON2 THEMIS TPRG1 TAF3 GUCY1A2 ADGB FOXO3 GOLGB1 NUDT6 SAV1 PPP1R15B PCDH9 CDK13 COX7C CEP192 ARID2 USP25 VWA5A TSHR ZNG1A RSF1 TRPS1 TGS1 PLIN4 RNF6 MPP7 MOB1B RB1 ALAD SINHCAF LPGAT1 FAXC BAZ2B NUP155 TRIM64B SUCLA2 AMZ2 STAG2 CLPX DDIT4L TET1 CNBP FREM2 CXCL9 SLIT2 FBXO11 AP5M1 CEP170 SMLR1 ANKRD13C TIMM8B HIVEP2 ADD3 PPTC7 CYCS MSRB2 GCC2 SLFN5 PTBP2 STXBP5L SGCD ANKRD1 STAMBPL1 OGFRL1 ACOX1 SLC4A4 GALNT13 ZNF770 SDHAF2 SHPRH IFNB1 A1CF PIK3C3 ZG16B PAQR8 FGF14 SNX3 PLD1 LILRB4 SPRED1 STARD4 CDH7 CACNB4 GK5 KCNMB1 RGMB HECTD2 PLXNA4 ADGRL3 DYNLL2 CREB1 STXBP4 SMIM14 USP8 HIRA ZNF561 INHBA GDPD2 DAP CNNM2 GDE1 ZYG11B FAM107B QSER1 NAMPT SYT12 YIPF6 LAX1 UBR3 ARHGEF12 E2F7 PDE3B GPR180 PPP3R2 CPPED1 TRIM9 THAP5 AR ARMH4 NHS CCDC144A ZNF431 UBA6 RIOK3 DNTT NEURL1B GRK3 KCNH5 JAKMIP3 ABCD2 AKAP10 ZEB2 EPHA3 ACADM CAPS2 AGL ZFAND5 SRPK1 CCDC14 CSNK1A1 SLC25A16 C15orf61 PDE4DIP MIMS1 BBS9 SEMA3C ENY2 CKAP5 CACYBP FAABTP TMEM212 MBD2 KIF3A ABCA8 SCAF11 NALF1 ZBTB26 TMEM9B OPHN1 PLCB4 CCNL1 PCYT1A PREX2 CBX4 MBNL3 ANKRD28 HMGB1 TBC1D8B NETO2 DSC2 MED13L BBIP1 AP1AR AP1M1 ZNF540 ESYT1 NUP58 ADGRF3 CYB5R4 CDH8 KCNC4 ONECUT3 CIP2A DDX5 PABPC5 LCORL PLEKHA1 PPP4R1 IL10 FBXO40 PTCHD4 GPATCH11 PAQR3 SSBP2 NDUFAF6 RPAP2 GSK3B FLRT2 PEX5L RFK NDUFS4 SYTL5 RFC1 RIF1 WNT5A VWC2 ZNF45 CADM1 SYT16 ISOC1
Column: media-9.xlsx-GENE_all-Unnamed_68
Caption: the total 64 miRNAs identified, 50 had targets commonly predicted by all three software (**Supplementary Table 7**)

Genes (230): EPHA7 CR1 MYNN SMAD2 VRK2 IRS1 ATXN2 MCU LGR4 USP15 AGMAT ABT1 NEXMIF SCLT1 RPGR AAGAB FGF20 TDRD15 RARB ACYP2 GDAP1 SRSF10 PABIR1 FRS2 TBCB TACO1 ZNF699 HECTD2 ANO3 NCOA4 RRN3 LCORL CFAP210 CACNA1D TGS1 LPL AKAP10 ATRX STK4 CXCL9 IFIT2 DIPK2A HMGA2 KANK2 TRIM9 IDE DDIT4L MIPOL1 PCSK5 ZNF480 TPRG1 CCDC102B FICD ARMCX3 DNAH11 TLE4 ANKH PPM1B LILRB2 VPS35 GNAQ PCDH9 OPALIN KCNV1 NWD2 IFI44 TFAP2A SLAIN2 CALD1 CPNE4 NUS1 SPRYD7 AGA PAQR8 LAX1 ANKRD34B ZNF300 CSNK1A1 DAP GTPBP10 PAXIP1 TSNAX ERBB4 LGSN ZBTB43 EVI5 DNAL1 BBIP1 SGCD MAN2B2 ADAMTS1 SMCHD1 UBE2D2 CREB1 CDKL2 USP13 MIMS1 SGTB ZNF606 PEX5L ZBED4 ARFGEF3 LAMA4 NEGR1 DHRS7B ERLIN2 CDK13 NXPH2 BBS10 PPP2R5D SLFN5 PMPCB TEP1 SHISAL1 GPR180 TMEM127 GPC6 HMGB3 MAGEA10 FAM222B KCTD6 DDHD1 ISOC1 LPAR5 ZDHHC21 WBP4 RUNDC3B CGGBP1 BORA DDHD2 AKAP6 OGFRL1 SLC40A1 UQCRB HIRA MOB1B ENPP4 ARMC8 PTBP2 CELF1 PLPPR5 GALNT13 LRRC49 ZEB2 TRIM2 PPIP5K2 THUMPD3 ZNF708 HYCC2 HS3ST3B1 ZBTB20 ANKRD13C PREX2 CDH2 LRRC58 FBP2 MON2 DCAF10 NFXL1 ACOX1 TPK1 PRKCA FBXO11 PTPN22 ZBTB33 BTK TET1 PROX1 SLC2A2 USP42 DDX5 B4GALT1 SEMA3A MED23 SP1 ZNF766 RASA2 PRR11 USP9X RAP1GDS1 SMC6 TTLL7 PHC3 UNC13C PPAT KLF11 SMG1 FPGT SNX4 PTCHD1 MMAA ABHD17B PTCHD4 USP43 PAK2 ASCC3 GBP3 SRSF5 PSMB9 BHLHE41 KCNT2 PPIL6 MEIOC RNF103 UBLCP1 PTPRN ZNF599 RIMKLA EIF4E PAX6 FOXF1 CTTNBP2NL RET DACH2 SH2D1B LPP SATB2 NSD1 CEP70 UFL1 NETO2 ZNF544 PPTC7 RHOT1 MLLT3 SINHCAF RABGAP1L LRIT1 USP53 CTCFL
Column: media-9.xlsx-GENE_all-Unnamed_69
Caption: the total 64 miRNAs identified, 50 had targets commonly predicted by all three software (**Supplementary Table 7**)

Genes (122): EPHA5 ADCY5 GTPBP1 TMED8 CFAP92 TMEM25 SLC31A2 CREBZF BCL7C PPP1R17 RBM23 CIITA CLCN4 H2AX KCNA4 TLR6 HDAC7 TYRO3 DNASE1 DMRT1 ZNF639 YTHDF3 MBNL3 GABRQ SCN5A MYO3A KCNA2 MBTD1 HIC2 ZNF382 GRIP2 ERCC4 MAGIX HMGCS1 TBCEL GART EIF4EBP2 KDM5A TFCP2L1 PRL CD34 TRPM4 EIF4B PHACTR4 MRPL27 CSNK2A1 IDH3A EIF4A3 ALDH7A1 OR52E5 CELSR3 PLXNA4 CARD19 MFGE8 LYRM1 ATMIN IKZF1 OR8J2 MSH2 MTURN CLSPN ZNF385D HNF1A KCMF1 UQCRB PLEKHA1 DSC2 SHISAL1 ENAH SLC5A8 OR2J3 ABI2 DHFR2 ZNF532 TAF7L VRK1 DNAH5 PI4K2A PYCR3 SLC6A17 ALG14 SH3TC2 EML4 DUSP16 TTC7B ZNF517 CNTNAP2 MFSD6 SAMD5 CACNB4 FGF13 GMEB1 HAPLN4 PHLPP2 TJP1 RALA SARS2 FBXL19 TEX29 SPTAN1 CRLS1 MINAR1 KCNMA1 YY1 GNB5 IL16 BBIP1 HIBCH MAS1 XPO1 MYO18B TCF7 GMPR2 PCDH19 LYRM2 MAP4K2 SOBP LSM3 FBRS TET1 ITPRIP CFAP298
Column: media-9.xlsx-GENE_all-Ov_miRNA_EV_24
Caption: the total 64 miRNAs identified, 50 had targets commonly predicted by all three software (**Supplementary Table 7**)

Paper: PMC10245807 (part 7 of 20)
